Paper: PMC11845590
Source: Rummagene, which extracts columns of genes from supplementary tables. Genes are given as human symbols even where the study used another organism, and not in the table's order.

Column: 41467_2025_57009_MOESM1_ESM.pdf-2-0
Genes (16): ARID1B ATM BAP1 CACNA1D CREBBP EP300 KDM5C KDM6A KMT2D MED12 MTOR MYH11 NOTCH1 PBRM1 SETD2 VHL

Column: 41467_2025_57009_MOESM1_ESM.pdf-2-0_1
Genes (16): ARID1B BAP1 CACNA1D CREBBP EP300 KMT2D LRP1B MTOR MYH11 NOTCH1 NRG1 PBRM1 ROS1 SETD2 VHL WRN

Column: 41467_2025_57009_MOESM1_ESM.pdf-15-IFN-γγ_25_gene_signature
Genes (25): CCL5 CCR5 CD2 CD27 CD3D CD4 CD74 CD8A CXCL10 CXCL11 CXCL13 CXCL9 CXCR6 GZMA GZMB IDO1 IFNG IL2RB IL2RG LAG3 PDCD1 PRF1 PTPRC STAT1 TBX21

Column: 41467_2025_57009_MOESM1_ESM.pdf-15-TLS_24_gene_signature
Genes (24): CCL19 CCL21 CCL3 CCL4 CCL5 CCR7 CD19 CD3D CD4 CD40 CD79A CD79B CD86 CD8A CXCL10 CXCL11 CXCL13 CXCL9 CXCR5 FCER2 LAMP3 MS4A1 PDCD1 PTPRC

Column: 41467_2025_57009_MOESM1_ESM.pdf-16-Antibody
Genes (15): CD4 CD44 CD47 CD68 CD8A CR2 EOMES FCER2 FOXP3 FUT4 ICOS ITGAX LAG3 MMP9 PECAM1

Column: 41467_2025_57009_MOESM3_ESM.xlsx-cDC_vs_other_monocytic_myelo-gene
Genes (62): ADGRG6 ALOX15 ANKRD65 ARL14EPL AVPR1A B3GNT7 BEND5 BEND6 C19orf81 CD1C CD1E CLDN1 CLEC10A CLEC9A CLNK COL1A1 COL28A1 CYP2E1 DNASE1L3 DPF1 ENHO ERBB3 ERFE FBLN2 FBXO27 FCER1A FGFR2 FOXB1 HMSD IFNL1 ITM2C KIF17 KIT LAYN LRP1B MRC1 MSLN NAP1L3 NCKAP5 NPIPA2 NYNRIN PALD1 PARM1 PKIB PPP1R14A RAG1 RPRM SCARA5 SCHIP1 SEMA3G SIGLEC6 SLC30A10 SLC4A3 TEX53 TLR3 TMEM14A TMEM225B TTLL8 VXN ZCCHC12 ZNF462 ZNF723
